Gene lists read by software from the paper's tables and supplementary files (Rummagene). Names were converted to human gene symbols, whatever the organism studied; row order is not kept.

Genes (22): DLG5, SFN, CSRP2, CAMK2N1, SPRR2B, EEF1D, PKP4, FNBP1, SFTPC, F7, CYP1A2, SPRR1B, NSG1, CDC27, DAB2, NAV2, CSTA, FNBP1L, SFTPB, CDC25B, ZBTB18, NPM1
Column: v1.xml-Table_4-Gene_Symbol

Paper: PMC3273331
